Paper: PMC4911550
Gene lists read by software from the paper's tables and supplementary files (Rummagene). Names were converted to human gene symbols, whatever the organism studied; row order is not kept.

Column: srep27901-s2.xls-eQTL-Unnamed_3
Caption: Supplementary Dataset
Genes (12): ACOT13, ALDH5A1, C6orf62, CCPG1, DCDC2, DNAAF4, KIAA0319, MRS2, PIERCE2, PIGB, RSL24D1, TDP2

Column: srep27901-s2.xls-eQTL-Unnamed_16
Caption: Supplementary Dataset
Genes (9): CRTAM, EXPH5, HS3ST1, KIAA0319, LHX1, NRSN1, PKIB, TTC13, ZFPM2
